Paper: PMC2361126
Source: Rummagene, which extracts columns of genes from supplementary tables. Genes are given as human symbols even where the study used another organism, and not in the table's order.

Column: 94-6602929a.nxml--Unnamed_5
Caption: In total, 14 types of somatic genetic mutations were detected in seven patients (**Table 2**)  Gain of somatic mutations of the entire mitochodrial DNA genome in renal carcinoma tissuesD-loop12S rRNAND4ND2COItRNA LEU(UUR)ND516S rRNAND4L
Genes (5): MT-CO1 MT-ND4L MT-ND5 MT-ND4 MT-ND2
